Paper: PMC10142502
Source: Rummagene, which extracts columns of genes from supplementary tables. Genes are given as human symbols even where the study used another organism, and not in the table's order.

Column: 12915_2023_1593_MOESM1_ESM.docx-4-Unnamed_0
Caption: work has shown that osteosarcoma tumors collected directly from patients exhibit significant transcriptional heterogeneity [**1**]  Additional file 1: Table S1. Characteristics of Patient-Derived Tumor Xenograft Models used in this study. Table S2. Relative percentage of cells distributed between clusters in each model between Tibia and Lung colonization condition. Table S3. Lineage tag distribution statistics for two biological replicates. Table S4. Lineage tag summary statistics for two biological replicates. Table S5. Table showing differentially upregulated genes in the top ten enriched clonal families relative to the remaining metastatic OS-17 cells
Genes (26): AQP1, BEND5, BEX1, CD9, CDC42EP3, COL6A1, COL6A2, ENO1, ENO2, FAM162A, FLNB, GBE1, GZMB, LGALS3, MIF, P4HA2, PFKP, PGK1, PTPRZ1, S100A10, S100A2, SEC61G, TGFBI, TPI1, VEGFA, WDR54
